Source: Rummagene, which extracts columns of genes from supplementary tables. Genes are given as human symbols even where the study used another organism, and not in the table's order.

Genes (1483): ABCA12, ABCA6, ABCA8, ABCA9, ABCB4, ABCC3, ABTB2, ABTB3, ACBD7, ACHE, ACKR1, ACKR5, ACP5, ACSM1, ACSM3, ACSS1, ACTA2, ADAM12, ADAM19, ADAM33, ADAMTS1, ADAMTS15, ADAMTS18, ADAMTS4, ADAMTS5, ADAMTS9, ADAMTSL4, ADAMTSL5, ADCYAP1, ADCYAP1R1, ADGRB2, ADGRF3, ADGRF5, ADGRV1, ADIRF, ADM, ADM2, ADM5, ADRA2B, ADRB2, AFF2, AFMID, AGPAT2, AK5, AK7, AKAP6, AKAP7, AKR1B10, ALDH1A1, ALDH3A1, ALDH5A1, ALOX15B, ALOX5, ALPL, AMOTL2, ANGPT2, ANGPTL4, ANK1, ANKRD1, ANKRD35, ANLN, ANO1, ANOS1, AOC3, AOPEP, AP1S3, APLN, APLNR, APLP1, APOBEC3B, APOBEC3H, APOE, APOLD1, AQP3, AQP5, AQP6, ARC, AREG, ARHGAP11A, ARHGAP11B, ARHGAP18, ARHGAP20, ARHGAP28, ARHGAP33, ARHGAP42, ARHGAP6, ARHGAP8, ARHGEF28, ARHGEF39, ARL11, ARL4D, ARL6IP1, ARMC12, ARNT2, ASB15, ASF1B, ASIC1, ASIC4, ASPM, ATAD5, ATG9B, ATP2A3, ATP2B2, ATP9A, AUNIP, AURKA, AURKB, B3GNT3, B3GNT7, BAIAP2L2, BAK1, BCL2A1, BDKRB2, BEAN1, BEND4, BEST1, BHLHE40, BHMT2, BIK, BIRC5, BLM, BMP4, BMP6, BMPER, BMX, BOC, BORA, BRCA1, BRCA2, BRINP3, BRIP1, BTBD16, BTG1, BTK, BUB1, BUB1B, C11orf96, C17orf113, C18orf54, C1QL1, C1QTNF12, C1S, C2, C20orf204, C21orf58, C2orf15, C2orf66, C3AR1, C3orf18, C4orf36, C5orf63, C6orf141, CA12, CA2, CA4, CA8, CABP1, CABP4, CACNA1A, CACNA1C, CACNA1G, CACNA1I, CADM2, CADM3, CAMK1G, CARMIL2, CARNS1, CASKIN2, CASTOR1, CASZ1, CATSPERG, CATSPERZ, CAV1, CBFA2T3, CBLN2, CCDC121, CCDC150, CCDC17, CCDC18, CCDC184, CCDC194, CCDC3, CCDC68, CCDC69, CCDC71L, CCDC77, CCL14, CCL16, CCL2, CCL20, CCL23, CCL5, CCL8, CCN1, CCN2, CCN3, CCNA1, CCNA2, CCNB1, CCNB2, CCND2, CCND3, CCNDBP1, CCNF, CCNG2, CCR7, CD14, CD1D, CD200, CD24, CD276, CD28, CD34, CD70, CD82, CDA, CDC20, CDC25C, CDC45, CDCA2, CDCA3, CDCA5, CDCA8, CDCP1, CDCP2, CDH11, CDH15, CDH20, CDH23, CDK1, CDK5RAP2, CDKN1A, CDKN2B, CDKN2C, CDKN3, CEACAM1, CEACAM20, CECR2, CELF6, CEMIP, CENPA, CENPE, CENPF, CENPH, CENPI, CENPM, CENPN, CENPU, CENPW, CEP128, CEP135, CEP55, CEP72, CES3, CFAP161, CFAP91, CFD, CGN, CH25H, CHD9NB, CHPF, CHRD, CHRM1, CHRNA1, CHRNA6, CHST15, CHST2, CHST3, CHST6, CHTF18, CIMAP1D, CIP2A, CIT, CITED2, CKAP2, CKAP2L, CKS1B, CKS2, CLCA2, CLCN4, CLDN1, CLDN11, CLDN15, CLDN16, CLEC12B, CLEC2B, CLEC3B, CLSPN, CLSTN2, CMKLR1, CNGB1, CNIH3, CNNM3, CNTF, CNTRL, COL11A1, COL14A1, COL17A1, COL1A1, COL23A1, COL25A1, COL4A4, COL7A1, COL9A3, CORO2A, CPA3, CPA4, CPAP, CPXM2, CRABP2, CRACDL, CRB1, CRIM1, CRIP1, CRISPLD2, CROT, CRP, CRYBB1, CRYBG1, CSF1, CSF2, CSGALNACT1, CSMD3, CSRP2, CTSL, CXCL10, CXCL12, CXCL6, CXCL8, CXCR4, CYGB, CYP1B1, CYP2E1, CYP3A7, CYP4F2, CYP4F3, CYP4X1, CYSLTR2, CYSRT1, CYTH4, DACH1, DAPK2, DBF4B, DCLK1, DCST2, DDIAS, DDIT4, DDX11, DENND2C, DENND2D, DEPDC1, DEPDC1B, DEPP1, DGKI, DHFR, DHH, DHODH, DIAPH3, DKK1, DKK2, DLGAP5, DLL1, DLL4, DMAC1, DMBT1, DMC1, DNAAF19, DNAH5, DNAI3, DNAJB9, DNASE1L3, DNM3, DOC2B, DOK2, DOK5, DPCD, DRAXIN, DSC3, DSCAML1, DSCC1, DTX1, DTYMK, DUOX2, DUSP23, DUSP4, DUT, E2F1, EBI3, ECM1, ECT2, EDN1, EDN2, EEF1A2, EEPD1, EFEMP1, EFNA4-EFNA3, EFNB1, EFR3B, EGF, EGLN3, EHHADH, EIF2B2, ELAVL2, ELF3, ELFN1, ELMOD1, ELN, EME1, EMID1, ENAM, ENDOD1, ENDOU, ENKUR, ENO2, ENOX1, ENPP2, ENTPD3, ENTREP1, ENTREP2, EPGN, EPHA7, EPHB3, EPHB4, EPHX4, EPN3, EPPK1, ERBB4, ERCC6L, EREG, ESCO2, ESM1, ESPL1, ESPN, ESRP2, ETV4, EVA1A, EVA1C, EXO1, EXOC3L2, F2RL1, F5, FAAP24, FABP4, FAIM2, FAM149A, FAM167A, FAM167B, FAM187A, FAM222A, FAM24B, FAM3D, FAM43A, FAM43B, FAM47E-STBD1, FAM81B, FAM89A, FANCB, FANCD2, FANCI, FAS, FAT1, FBLN1, FBLN2, FBP1, FBXO32, FBXO39, FBXO43, FBXO5, FBXW7, FCGR2A, FCGR2B, FDXR, FEZ2, FGD4, FGF11, FGF14, FGF16, FGF18, FGFBP3, FGFR2, FGFR3, FGL2, FGR, FHAD1, FHDC1, FILIP1, FIRRM, FLRT3, FLVCR2, FMN1, FNDC10, FOXA1, FOXD1, FOXF1, FOXL2, FOXM1, FOXS1, FRMD6, FRMPD2, FSTL4, FSTL5, FTCD, FTH1, FTL, FUT3, FXYD2, FXYD6-FXYD2, FXYD7, FZD7, G0S2, GAB1, GABRE, GABRP, GABRQ, GABRR2, GAD1, GADD45B, GAL3ST1, GALNT12, GALNT13, GALNT15, GALNT18, GALNT5, GAS2L3, GAS7, GATM, GCKR, GCLM, GCNT4, GCSAM, GDF15, GDF3, GDNF, GEN1, GET1-SH3BGR, GFPT2, GFRA1, GGTA1, GIMAP5, GIMAP7, GIMAP8, GINS1, GINS2, GIPR, GJA4, GLI1, GLI2, GLIS3, GLUL, GMFG, GNA15, GNAZ, GNG7, GNGT2, GOLGA8J, GP1BA, GP6, GPAT3, GPC1, GPIHBP1, GPM6A, GPNMB, GPR132, GPR146, GPR153, GPR35, GPR37, GPR83, GPR87, GPRC5C, GPRIN3, GRAMD1B, GRAMD2A, GRAMD2B, GRAPL, GREB1, GREB1L, GRHL3, GRID2IP, GRIN2C, GRIN2D, GRIN3B, GRIP2, GRTP1, GTSE1, GUCY1A1, GUCY1B1, GXYLT2, H2AC20, H2AX, H2BC12, H2BC5, H3C6, H4C14, HAP1, HAS3, HASPIN, HAUS8, HCRTR1, HDGF, HDHD2, HECW2, HES2, HILPDA, HIRIP3, HIVEP1, HJURP, HLA-DMA, HMGB1, HMGB2, HMGB3, HMGN2, HMGN4, HMMR, HMOX1, HMX3, HOPX, HOXA11, HOXB4, HP1BP3, HPSE2, HR, HROB, HS3ST1, HS6ST3, HSD17B2, HSD17B6, HSF5, HSPA12B, HSPA5, HSPBP1, HTR1B, HTR1D, HTR7, HTRA3, HYAL1, HYAL2, HYAL3, IAH1, ICAM1, ICAM5, IER3, IFI27, IFI30, IFI44, IFI44L, IFI6, IFIT1, IFITM10, IGDCC4, IGF2, IGFBP3, IGFBP5, IGFLR1, IGSF1, IL10RA, IL12A, IL12RB1, IL13RA2, IL16, IL17REL, IL1A, IL1R1, IL20RB, IL21R, IL32, IL33, IL34, IL6, IL7R, INA, INCENP, INHBB, INMT, INS-IGF2, IP6K3, IPCEF1, IQGAP3, IRS1, IRS2, IRX3, ISG20, ISM1, ITGA8, ITGAM, ITGAX, ITGBL1, ITPKA, ITPRIP, JDP2, JPH4, JUN, KBTBD8, KCNAB1, KCNG3, KCNH3, KCNJ12, KCNK13, KCNK3, KCNMA1, KCNN4, KCNT1, KDM4D, KIAA1755, KIF11, KIF12, KIF14, KIF15, KIF18A, KIF18B, KIF20A, KIF20B, KIF22, KIF23, KIF24, KIF26B, KIF2C, KIF4A, KIF4B, KIF5C, KIF9, KIFC1, KIT, KITLG, KL, KLF15, KLF2, KLF4, KLHL3, KLK1, KNL1, KNSTRN, KPNA2, KRABD2, KRT15, KRT18, KRT19, KRT7, KSR2, KYNU, LAMA1, LAMA5, LAMB3, LAMB4, LANCL1, LAPTM5, LCN10, LCN15, LCN6, LCNL1, LEMD1, LGALS3BP, LGI2, LHFPL3, LIF, LIN28B, LIN7A, LINC02798, LINGO1, LIPT2, LMOD1, LOC102724560, LOX, LOXL4, LPAR5, LPL, LRG1, LRIG1, LRRC55, LRRC66, LRRC73, LRRIQ1, LSAMP, LSM6, LTB, LTF, LXN, LY6D, LY6K, LYG1, LYNX1, LYNX1-SLURP2, LYPD1, LYPD3, LYPD5, MACROD1, MAD2L1, MAFB, MAFF, MAFK, MALL, MAMDC2, MAPKAPK2, MASP1, MCHR1, MCM10, MCM7, MCM8, MDGA1, MED30, MEGF10, MEI1, MEIOB, MELK, MELTF, MEOX1, METAP1D, MFAP3L, MFAP4, MFNG, MGARP, MIS18A, MIS18BP1, MKI67, MKNK2, MMP10, MMP14, MMP15, MMP9, MN1, MNMIP1, MNS1, MOB3B, MOBP, MORN5, MOV10L1, MPP4, MPZL2, MR1, MROH6, MRTFB, MS4A6A, MSC, MSR1, MSX2, MT1E, MT1X, MT2A, MTBP, MTFR2, MTMR10, MTMR14, MTUS1, MUC19, MUC20, MUC4, MX2, MYB, MYBL2, MYCBPAP, MYCN, MYLK2, MYMX, MYO1G, MYO5B, MYO5C, MYOM3, MYOZ2, N4BP3, NALF2, NANOS1, NAP1L5, NBEA, NCAPD2, NCAPD3, NCAPG, NCAPG2, NCAPH, NCF2, NCKAP1L, NCKAP5, NCR3LG1, NDC1, NDC80, NDNF, NDRG1, NDST3, NECTIN1, NECTIN4, NEFM, NEIL3, NEK2, NELFCD, NELL2, NEO1, NEXN, NFE2, NGEF, NGF, NHLH1, NHLH2, NHLRC4, NHS, NIF3L1, NINJ2, NIPAL2, NIPAL4, NKD2, NLRC3, NLRP12, NLRP14, NMNAT2, NMU, NOD2, NOS3, NOSTRIN, NOX4, NPIPB6, NPNT, NPPC, NPTX1, NQO1, NR1I2, NR1I3, NR4A3, NRARP, NRXN2, NSG1, NTM, NTN1, NTN4, NTN5, NTRK2, NTS, NUAK1, NUDT4, NUDT4B, NUF2, NUSAP1, OAF, OAS1, OASL, OBSL1, OGDHL, OIP5, OLAH, OLFM2, OMG, OR52N1, OR52N4, OR5AK2, OSGIN1, OTOF, OTOGL, OTUB2, OVGP1, OXER1, P2RX1, P2RX5, P2RX7, P2RY1, P2RY6, P3H2, P4HA3, PADI1, PADI2, PAG1, PALMD, PAMR1, PAPPA, PAQR4, PAQR6, PARD6G, PARM1, PARPBP, PAWR, PBK, PBLD, PCBP3, PCDH15, PCDH17, PDE11A, PDE2A, PDE4C, PDGFB, PDGFRA, PDGFRB, PDGFRL, PDK4, PDLIM3, PDZK1IP1, PEG3, PEX11B, PGF, PGM5, PHLDA3, PHLDB2, PHOSPHO1, PI16, PIERCE1, PIF1, PIK3CG, PIK3R1, PIK3R3, PILRA, PIM3, PIMREG, PINLYP, PIP4K2C, PITPNC1, PITPNM1, PITX2, PKD1L1, PKMYT1, PKP3, PLA1A, PLAC9, PLAT, PLAUR, PLB1, PLCB2, PLCD4, PLEK2, PLEKHG6, PLIN4, PLK1, PLK4, PLPP1, PLPP3, PLPPR1, PLVAP, PLXDC2, PMCH, PMP22, PNMA2, POC1A, PODXL, POLQ, POLR1G, POPDC2, POU2F2, POU4F1, PPARG, PPARGC1A, PPARGC1B, PPDPFL, PPFIA4, PPL, PPM1L, PPP1R14A, PPP1R36, PPP1R3C, PRC1, PRDM1, PRKCZ, PRKG1, PRND, PROCR, PRODH, PRPH, PRR11, PRR16, PRR5-ARHGAP8, PRSS35, PRSS57, PSG4, PSMA8, PSRC1, PSTPIP1, PSTPIP2, PTAFR, PTGDS, PTGIR, PTHLH, PTPN13, PTPN3, PTPN7, PTPRG, PTPRH, PTPRJ, PTPRR, PTPRU, PTTG1, PTX3, QPRT, RAB27B, RAB33A, RAB7B, RACGAP1, RAD21, RAD51, RAD51AP1, RAD54B, RAD54L, RALGPS2, RAP1GAP2, RAPGEF3, RAPGEF4, RAPGEF5, RARRES1, RASA4, RASD1, RASD2, RASGEF1B, RASGRF1, RASSF10, RASSF2, RASSF5, RBM47, RCAN2, RCOR2, REC8, RECQL4, REM1, RENBP, RETREG1, RGCC, RGMA, RGS16, RHBDL1, RHBDL3, RHOB, RHOU, RIMOC1, RIPOR2, RMI2, RNASEH2A, RNF112, RNFT2, ROBO2, ROBO4, RPGR, RRAD, RRM2, RSAD2, RTKN2, RTL1, RTN1, RTN4R, RTN4RL1, RTP1, RUMY1, RUMY2, RUMY3, RUMY4, RUNX1T1, S100A3, S100A4, S100P, SACK1D, SAPCD2, SASS6, SCAMP5, SCG5, SCHIP1, SCIN, SCN1A, SCN4A, SCN4B, SCN5A, SCNN1A, SCNN1B, SCUBE1, SCUBE3, SCX, SDC1, SDC2, SDR42E1, SDS, SEC14L1, SEC14L2, SELL, SELP, SEMA3A, SEMA3B, SEMA3C, SEMA3D, SEMA3F, SEMA3G, SEMA4B, SEMA5A, SEMA7A, SERPINA3, SERPINA5, SERPINB1, SERPINB2, SERPINE2, SERPINE3, SERPINF2, SERPING1, SERTAD4, SESN2, SESN3, SFN, SFRP5, SGO1, SGO2, SGPP2, SH3BP4, SH3PXD2A, SH3TC2, SHC4, SHCBP1, SHISA2, SHMT1, SIDT1, SIGLEC11, SIGLEC14, SIGLEC15, SIPA1L2, SIRPB1, SKA1, SKA3, SLC10A6, SLC12A8, SLC14A1, SLC16A10, SLC16A8, SLC16A9, SLC17A7, SLC22A15, SLC22A31, SLC26A7, SLC26A9, SLC2A3, SLC2A4, SLC33A1, SLC38A4, SLC40A1, SLC52A1, SLC5A10, SLC6A17, SLC6A4, SLC7A14, SLC7A7, SLC7A8, SLC8A1, SLC9A9, SLCO2A1, SLCO4A1, SLCO4C1, SLURP2, SMAD1, SMAD7, SMC4, SMIM10L2A, SMS, SMYD2, SNAI2, SNCAIP, SNED1, SORCS2, SORL1, SOX18, SOX6, SP6, SPACA6, SPAG5, SPATA17, SPATA31H1, SPC24, SPC25, SPDL1, SPDYA, SPINK5, SPP1, SPRY1, SPTA1, SPTB, SRC, SRGAP3, SRPK3, SRXN1, SSC4D, ST3GAL5, ST6GALNAC1, ST6GALNAC2, ST6GALNAC3, ST8SIA1, ST8SIA2, ST8SIA6, STAB2, STAC2, STAC3, STARD4, STARD6, STAT4, STC1, STC2, STEAP1, STIL, STOM, STOX2, STYX, SUGCT, SULT1A1, SULT1A4, SULT1C2, SULT1E1, SUV39H1, SYBU, SYNM, SYT13, SYT7, SYTL1, SYTL2, SYTL3, SYTL5, TACC3, TACSTD2, TAF7L, TANC2, TBC1D2, TBC1D26, TBX15, TBX18, TBX3, TBXA2R, TBXAS1, TC2N, TCEA3, TCEANC, TCF15, TCF19, TCHH, TCIM, TCOF1, TCP11L2, TEDC1, TEDC2, TENM4, TENT5A, TESC, TET3, TEX15, TFAP2A, TFAP4, TG, TGFA, TGFB2, THBD, THBS1, THRA, THRB, TICRR, TIMM10B, TIMP4, TINCR, TJP1, TK1, TKTL1, TLNRD1, TLR3, TLR5, TM4SF18, TMC4, TMC7, TMC8, TMEM100, TMEM108, TMEM158, TMEM169, TMEM200A, TMEM200B, TMEM217, TMEM229B, TMEM235, TMEM236, TMEM254, TMEM26, TMEM273, TMEM35A, TMEM37, TMEM38A, TMEM40, TMEM59L, TMEM74, TMIGD3, TMTC1, TNC, TNFAIP3, TNFAIP6, TNFRSF12A, TNFRSF19, TNFRSF4, TNFRSF9, TNFSF15, TNFSF18, TNFSF9, TNIP3, TNNT1, TNXB, TOB1, TOP2A, TP53I3, TPK1, TPO, TPPP, TPPP3, TPX2, TRABD2A, TRAIP, TREML1, TRIB2, TRIL, TRIM36, TRIM54, TRIM59, TRIM6-TRIM34, TRIM73, TRIML2, TRIP13, TROAP, TRPC3, TRPM3, TRPV1, TSBP1, TSHZ2, TSLP, TSSK3, TTC29, TTC39A, TTC6, TTC9, TTK, TTLL6, TUBA1B, TUBA1C, TUBAL3, TUBB2B, TUBB4B, TUBB8, TUSC2, TWIST1, TXNIP, TXNRD2, TYMP, UBALD2, UBE2C, UBE2QL1, UBE2S, UHRF1, ULBP1, UNC13A, UNC5A, UNC5B, UQCRHL, USP13, UST, UTP20, VASH1, VASN, VCAM1, VCAN, VDR, VEGFA, VMA22, VSIG1, VSIG10, VWCE, VWDE, WBP2NL, WDR62, WDR86, WNK4, WNT11, WNT4, WNT9B, XIRP2, XKR5, XRCC2, XRCC4, YPEL1, YPEL4, ZBTB9, ZDHHC4, ZFP36L2, ZGRF1, ZNF334, ZNF367, ZNF385A, ZNF397, ZNF540, ZNF575, ZNF738, ZNF853, ZNF883, ZSCAN31, ZSCAN4, ZSWIM3, ZWINT, ZXDB, ZYG11A
Column: pone.0273542.s004.xlsx-Excel_1-Gene_id
Caption: Co., Ltd and gene specific primers. The primers used in qRT-PCR were listed in **S1 Table**  RNA-Seq analysis were used to identify differentially expressed genes (DEGs) in ECs with CD146 knockdown.Total DEGs and DEGs related to EndMT as well as Wnt signaling pathway in ECs with CD146 knockdown were listed in Excel_1 and Excel_2, respectively.(XLSX)  Click here for additional data file

Genes (1485): ABCA12, ABCA6, ABCA8, ABCA9, ABCB4, ABCC3, ABTB2, ABTB3, ACBD7, ACHE, ACKR1, ACKR5, ACP5, ACSM1, ACSM3, ACSS1, ACTA2, ADAM12, ADAM19, ADAM33, ADAMTS1, ADAMTS15, ADAMTS18, ADAMTS4, ADAMTS5, ADAMTS9, ADAMTSL4, ADAMTSL5, ADCYAP1, ADCYAP1R1, ADGRB2, ADGRF3, ADGRF5, ADGRV1, ADIRF, ADM, ADM2, ADM5, ADRA2B, ADRB2, AFF2, AFMID, AGPAT2, AK5, AK7, AKAP6, AKAP7, AKR1B10, ALDH1A1, ALDH3A1, ALDH5A1, ALOX15B, ALOX5, ALPL, AMOTL2, ANGPT2, ANGPTL4, ANK1, ANKRD1, ANKRD35, ANLN, ANO1, ANOS1, AOC3, AOPEP, AP1S3, APLN, APLNR, APLP1, APOBEC3B, APOBEC3H, APOE, APOLD1, AQP3, AQP5, AQP6, ARC, AREG, ARHGAP11A, ARHGAP11B, ARHGAP18, ARHGAP20, ARHGAP28, ARHGAP33, ARHGAP42, ARHGAP6, ARHGAP8, ARHGEF28, ARHGEF39, ARL11, ARL4D, ARL6IP1, ARMC12, ARNT2, ASB15, ASF1B, ASIC1, ASIC4, ASPM, ATAD5, ATG9B, ATP2A3, ATP2B2, ATP9A, AUNIP, AURKA, AURKB, B3GNT3, B3GNT7, BAIAP2L2, BAK1, BCL2A1, BDKRB2, BEAN1, BEND4, BEST1, BHLHE40, BHMT2, BIK, BIRC5, BLM, BMP4, BMP6, BMPER, BMX, BOC, BORA, BRCA1, BRCA2, BRINP3, BRIP1, BTBD16, BTG1, BTK, BUB1, BUB1B, C11orf96, C17orf113, C18orf54, C1QL1, C1QTNF12, C1S, C2, C20orf204, C21orf58, C2orf15, C2orf66, C3AR1, C3orf18, C4orf36, C5orf63, C6orf141, CA12, CA2, CA4, CA8, CABP1, CABP4, CACNA1A, CACNA1C, CACNA1G, CACNA1I, CADM2, CADM3, CAMK1G, CARMIL2, CARNS1, CASKIN2, CASP12, CASTOR1, CASZ1, CATSPERG, CATSPERZ, CAV1, CBFA2T3, CBLN2, CCDC121, CCDC150, CCDC17, CCDC18, CCDC184, CCDC194, CCDC3, CCDC68, CCDC69, CCDC71L, CCDC77, CCL14, CCL16, CCL2, CCL20, CCL23, CCL5, CCL8, CCN1, CCN2, CCN3, CCNA1, CCNA2, CCNB1, CCNB2, CCND2, CCND3, CCNDBP1, CCNF, CCNG2, CCR7, CD14, CD1D, CD200, CD24, CD276, CD28, CD34, CD70, CD82, CDA, CDC20, CDC25C, CDC45, CDCA2, CDCA3, CDCA5, CDCA8, CDCP1, CDCP2, CDH11, CDH15, CDH20, CDH23, CDK1, CDK5RAP2, CDKN1A, CDKN2B, CDKN2C, CDKN3, CEACAM1, CEACAM20, CECR2, CELF6, CEMIP, CENPA, CENPE, CENPF, CENPH, CENPI, CENPM, CENPN, CENPU, CENPW, CEP128, CEP135, CEP55, CEP72, CES3, CFAP161, CFAP91, CFD, CGN, CH25H, CHPF, CHRD, CHRM1, CHRNA1, CHRNA6, CHST15, CHST2, CHST3, CHST6, CHTF18, CIMAP1D, CIP2A, CIT, CITED2, CKAP2, CKAP2L, CKS1B, CKS2, CLCA2, CLCN4, CLDN1, CLDN11, CLDN15, CLDN16, CLEC12B, CLEC2B, CLEC3B, CLSPN, CLSTN2, CMKLR1, CNGB1, CNIH3, CNNM3, CNTF, CNTRL, COL11A1, COL14A1, COL17A1, COL1A1, COL23A1, COL25A1, COL4A4, COL7A1, COL9A3, CORO2A, CPA3, CPA4, CPAP, CPXM2, CRABP2, CRACDL, CRB1, CRIM1, CRIP1, CRISPLD2, CROT, CRP, CRYBB1, CRYBG1, CSF1, CSF2, CSGALNACT1, CSMD3, CSRP2, CTSL, CXCL10, CXCL12, CXCL6, CXCL8, CXCR4, CYGB, CYP1B1, CYP2E1, CYP3A7, CYP4F2, CYP4F3, CYP4X1, CYSLTR2, CYSRT1, CYTH4, DACH1, DAPK2, DBF4B, DCAF5, DCLK1, DCST2, DDIAS, DDIT4, DDX11, DENND2C, DENND2D, DEPDC1, DEPDC1B, DEPP1, DGKI, DHFR, DHH, DHODH, DIAPH3, DKK1, DKK2, DLGAP5, DLL1, DLL4, DMAC1, DMBT1, DMC1, DNAAF19, DNAH5, DNAI3, DNAJB9, DNASE1L3, DNM3, DOC2B, DOK2, DOK5, DPCD, DRAXIN, DSC3, DSCAML1, DSCC1, DTX1, DTYMK, DUOX2, DUSP23, DUSP4, DUT, E2F1, EBI3, ECM1, ECT2, EDN1, EDN2, EEF1A2, EEPD1, EFEMP1, EFNB1, EFR3B, EGF, EGLN3, EHHADH, EIF2B2, ELAVL2, ELF3, ELFN1, ELMOD1, ELN, EME1, EMID1, ENAM, ENDOD1, ENDOU, ENKUR, ENO2, ENOX1, ENPP2, ENTPD3, ENTREP1, ENTREP2, EPGN, EPHA7, EPHB3, EPHB4, EPHX4, EPN3, EPPK1, ERBB4, ERCC6L, EREG, ESCO2, ESM1, ESPL1, ESPN, ESRP2, ETV4, EVA1A, EVA1C, EXO1, EXOC3L2, F2RL1, F5, FAAP24, FABP4, FAIM2, FAM149A, FAM167A, FAM167B, FAM187A, FAM222A, FAM24B, FAM3D, FAM43A, FAM43B, FAM47E-STBD1, FAM81B, FAM89A, FANCB, FANCD2, FANCI, FAS, FAT1, FBLN1, FBLN2, FBP1, FBXO32, FBXO39, FBXO43, FBXO5, FBXW7, FCGR2A, FCGR2B, FDXR, FEZ2, FGD4, FGF11, FGF14, FGF16, FGF18, FGFBP3, FGFR2, FGFR3, FGL2, FGR, FHAD1, FHDC1, FILIP1, FIRRM, FLRT3, FLVCR2, FMN1, FNDC10, FOXA1, FOXD1, FOXF1, FOXL2, FOXM1, FOXS1, FRMD6, FRMPD2, FSTL4, FSTL5, FTCD, FTH1, FTL, FUT3, FXYD2, FXYD6-FXYD2, FXYD7, FZD7, G0S2, GAB1, GABRE, GABRP, GABRQ, GABRR2, GAD1, GADD45B, GAL3ST1, GALNT12, GALNT13, GALNT15, GALNT18, GALNT5, GAS2L3, GAS7, GATM, GCKR, GCLM, GCNT4, GCSAM, GDF15, GDF3, GDNF, GEN1, GET1-SH3BGR, GFPT2, GFRA1, GGTA1, GIMAP5, GIMAP7, GIMAP8, GINS1, GINS2, GIPR, GJA4, GLI1, GLI2, GLIS3, GLUL, GMFG, GNA15, GNAZ, GNG7, GNGT2, GOLGA8J, GP1BA, GP6, GPAT3, GPC1, GPIHBP1, GPM6A, GPNMB, GPR132, GPR146, GPR153, GPR35, GPR37, GPR83, GPR87, GPRC5C, GPRIN3, GRAMD1B, GRAMD2A, GRAMD2B, GRAPL, GREB1, GREB1L, GRHL3, GRID2IP, GRIN2C, GRIN2D, GRIN3B, GRIP2, GRTP1, GTSE1, GUCY1A1, GUCY1B1, GXYLT2, H2AC20, H2AX, H2BC12, H2BC5, H3C6, H4C14, HAP1, HAS3, HASPIN, HAUS8, HCRTR1, HDGF, HDHD2, HECW2, HES2, HILPDA, HIRIP3, HIVEP1, HJURP, HLA-DMA, HMGB1, HMGB2, HMGB3, HMGN2, HMGN4, HMMR, HMOX1, HMX3, HOPX, HOXA11, HOXB4, HP1BP3, HPSE2, HR, HROB, HS3ST1, HS6ST3, HSD17B2, HSD17B6, HSF5, HSPA12B, HSPA5, HSPBP1, HTR1B, HTR1D, HTR7, HTRA3, HYAL1, HYAL2, HYAL3, IAH1, ICAM1, ICAM5, IER3, IFI27, IFI30, IFI44, IFI44L, IFI6, IFIT1, IFITM10, IGDCC4, IGF2, IGFBP3, IGFBP5, IGFLR1, IGSF1, IL10RA, IL12A, IL12RB1, IL13RA2, IL16, IL17REL, IL1A, IL1R1, IL20RB, IL21R, IL32, IL33, IL34, IL6, IL7R, INA, INCENP, INHBB, INMT, INS-IGF2, IP6K3, IPCEF1, IQGAP3, IRS1, IRS2, IRX3, ISG20, ISM1, ITGA8, ITGAM, ITGAX, ITGBL1, ITPKA, ITPRIP, JDP2, JPH4, JUN, KBTBD8, KCNAB1, KCNG3, KCNH3, KCNJ12, KCNK13, KCNK3, KCNMA1, KCNN4, KCNT1, KDM4D, KIAA1755, KIF11, KIF12, KIF14, KIF15, KIF18A, KIF18B, KIF20A, KIF20B, KIF22, KIF23, KIF24, KIF26B, KIF2C, KIF4A, KIF4B, KIF5C, KIF9, KIFC1, KIT, KITLG, KL, KLF15, KLF2, KLF4, KLHL3, KLK1, KNL1, KNSTRN, KPNA2, KRABD2, KRT15, KRT18, KRT19, KRT7, KSR2, KYNU, LAMA1, LAMA5, LAMB3, LAMB4, LANCL1, LAPTM5, LCN10, LCN15, LCN6, LCNL1, LEMD1, LGALS3BP, LGI2, LHFPL3, LIF, LIN28B, LIN7A, LINGO1, LIPT2, LMOD1, LOX, LOXL4, LPAR5, LPL, LRG1, LRIG1, LRRC55, LRRC66, LRRC73, LRRIQ1, LSAMP, LSM6, LTB, LTF, LXN, LY6D, LY6K, LYG1, LYNX1, LYNX1-SLURP2, LYPD1, LYPD3, LYPD5, MACROD1, MAD2L1, MAFB, MAFF, MAFK, MALL, MAMDC2, MAPKAPK2, MASP1, MCHR1, MCM10, MCM7, MCM8, MDGA1, MED30, MEGF10, MEI1, MEIOB, MELK, MELTF, MEOX1, METAP1D, MFAP3L, MFAP4, MFNG, MGARP, MIS18A, MIS18BP1, MKI67, MKNK2, MMP10, MMP14, MMP15, MMP9, MN1, MNMIP1, MNS1, MOB3B, MOBP, MORN5, MOV10L1, MPP4, MPZL2, MR1, MROH6, MRTFB, MS4A6A, MSC, MSR1, MSX2, MT1E, MT1X, MT2A, MTBP, MTFR2, MTMR10, MTMR14, MTUS1, MUC19, MUC20, MUC4, MX2, MYB, MYBL2, MYCBPAP, MYCN, MYLK2, MYMX, MYO18A, MYO1G, MYO5B, MYO5C, MYOM3, MYOZ2, N4BP3, NALF2, NANOS1, NAP1L5, NBEA, NCAPD2, NCAPD3, NCAPG, NCAPG2, NCAPH, NCF2, NCKAP1L, NCKAP5, NCOR2, NCR3LG1, NDC1, NDC80, NDNF, NDRG1, NDST3, NECTIN1, NECTIN4, NEFM, NEIL3, NEK2, NELFCD, NELL2, NEO1, NEXN, NFE2, NGEF, NGF, NHLH1, NHLH2, NHLRC4, NHS, NIF3L1, NINJ2, NIPAL2, NIPAL4, NKD2, NLRC3, NLRP12, NLRP14, NMNAT2, NMU, NOD2, NOS3, NOSTRIN, NOX4, NPBWR1, NPIPB6, NPNT, NPPC, NPTX1, NQO1, NR1I2, NR1I3, NR4A3, NRARP, NRXN2, NSG1, NTM, NTN1, NTN4, NTN5, NTRK2, NTS, NUAK1, NUDT4, NUDT4B, NUF2, NUSAP1, OAF, OAS1, OASL, OBSL1, OGDHL, OIP5, OLAH, OLFM2, OMG, OR52N1, OR52N4, OR5AK2, OSGIN1, OTOF, OTOGL, OTUB2, OVGP1, OXER1, P2RX1, P2RX5, P2RX7, P2RY1, P2RY6, P3H2, P4HA3, PADI1, PADI2, PAG1, PAK6, PALMD, PAMR1, PAPPA, PAQR4, PAQR6, PARD6G, PARM1, PARPBP, PAWR, PBK, PBLD, PCBP3, PCDH15, PCDH17, PDE11A, PDE2A, PDE4C, PDGFB, PDGFRA, PDGFRB, PDGFRL, PDK4, PDLIM3, PDZK1IP1, PEG3, PEX11B, PGF, PGM5, PHLDA3, PHLDB2, PHOSPHO1, PI16, PIERCE1, PIF1, PIK3CG, PIK3R1, PIK3R3, PILRA, PIM3, PIMREG, PINLYP, PIP4K2C, PITPNC1, PITPNM1, PITX2, PKD1L1, PKMYT1, PKP3, PLA1A, PLAC9, PLAT, PLAUR, PLB1, PLCB2, PLCD4, PLEK2, PLEKHG6, PLIN4, PLK1, PLK4, PLPP1, PLPP3, PLPPR1, PLVAP, PLXDC2, PMCH, PMP22, PNMA2, POC1A, PODXL, POLQ, POLR1G, POPDC2, POU2F2, POU4F1, PPARG, PPARGC1A, PPARGC1B, PPDPFL, PPFIA4, PPL, PPM1L, PPP1R14A, PPP1R36, PPP1R3C, PRC1, PRDM1, PRKCZ, PRKG1, PRND, PROCR, PRODH, PRPH, PRR11, PRR16, PRR5-ARHGAP8, PRSS35, PRSS57, PSG4, PSMA8, PSRC1, PSTPIP1, PSTPIP2, PTAFR, PTGDS, PTGIR, PTHLH, PTPN13, PTPN3, PTPN7, PTPRG, PTPRH, PTPRJ, PTPRR, PTPRU, PTTG1, PTX3, QPRT, RAB27B, RAB33A, RAB7B, RACGAP1, RAD21, RAD51, RAD51AP1, RAD54B, RAD54L, RALGPS2, RAP1GAP2, RAPGEF3, RAPGEF4, RAPGEF5, RARRES1, RASA4, RASD1, RASD2, RASGEF1B, RASGRF1, RASSF10, RASSF2, RASSF5, RBM47, RCAN2, RCOR2, REC8, RECQL4, REM1, RENBP, RETREG1, RGCC, RGMA, RGS16, RHBDL1, RHBDL3, RHOB, RHOU, RIMOC1, RIPOR2, RMI2, RNASEH2A, RNF112, RNFT2, ROBO2, ROBO4, RPGR, RRAD, RRM2, RSAD2, RTKN2, RTL1, RTN1, RTN4R, RTN4RL1, RTP1, RUMY1, RUMY2, RUMY3, RUMY4, RUNX1T1, S100A3, S100A4, S100P, SACK1D, SAPCD2, SASS6, SCAMP5, SCG5, SCHIP1, SCIN, SCN1A, SCN4A, SCN4B, SCN5A, SCNN1A, SCNN1B, SCUBE1, SCUBE3, SCX, SDC1, SDC2, SDR42E1, SDS, SEC14L1, SEC14L2, SELL, SELP, SEMA3A, SEMA3B, SEMA3C, SEMA3D, SEMA3F, SEMA3G, SEMA4B, SEMA5A, SEMA7A, SERPINA3, SERPINA5, SERPINB1, SERPINB2, SERPINE2, SERPINE3, SERPINF2, SERPING1, SERTAD4, SESN2, SESN3, SFN, SFRP5, SGO1, SGO2, SGPP2, SH3BP4, SH3PXD2A, SH3TC2, SHC4, SHCBP1, SHISA2, SHMT1, SIDT1, SIGLEC11, SIGLEC14, SIGLEC15, SIPA1L2, SIRPB1, SKA1, SKA3, SLC10A6, SLC12A8, SLC14A1, SLC16A10, SLC16A8, SLC16A9, SLC17A7, SLC22A15, SLC22A31, SLC26A7, SLC26A9, SLC2A3, SLC2A4, SLC33A1, SLC38A4, SLC40A1, SLC52A1, SLC5A10, SLC6A17, SLC6A4, SLC7A14, SLC7A7, SLC7A8, SLC8A1, SLC9A9, SLCO2A1, SLCO4A1, SLCO4C1, SLURP2, SMAD1, SMAD7, SMC4, SMIM10L2A, SMS, SMYD2, SNAI2, SNCAIP, SNED1, SORCS2, SORL1, SOX18, SOX6, SP6, SPACA6, SPAG5, SPATA17, SPATA31H1, SPC24, SPC25, SPDL1, SPDYA, SPINK5, SPP1, SPRY1, SPTA1, SPTB, SRC, SRGAP3, SRPK3, SRXN1, SSC4D, ST3GAL5, ST6GALNAC1, ST6GALNAC2, ST6GALNAC3, ST8SIA1, ST8SIA2, ST8SIA6, STAB2, STAC2, STAC3, STARD4, STARD6, STAT4, STC1, STC2, STEAP1, STIL, STOM, STOX2, STYX, SUGCT, SULT1A1, SULT1A4, SULT1C2, SULT1E1, SUV39H1, SYBU, SYNM, SYT13, SYT7, SYTL1, SYTL2, SYTL3, SYTL5, TACC3, TACSTD2, TAF7L, TANC2, TBC1D2, TBC1D26, TBX15, TBX18, TBX3, TBXA2R, TBXAS1, TC2N, TCEA3, TCEANC, TCF15, TCF19, TCHH, TCIM, TCOF1, TCP11L2, TEDC1, TEDC2, TENM4, TENT5A, TESC, TET3, TEX15, TFAP2A, TFAP4, TG, TGFA, TGFB2, THBD, THBS1, THRA, THRB, TICRR, TIMM10B, TIMP4, TINCR, TJP1, TK1, TKTL1, TLNRD1, TLR3, TLR5, TM4SF18, TMC4, TMC7, TMC8, TMEM100, TMEM108, TMEM158, TMEM169, TMEM200A, TMEM200B, TMEM217, TMEM229B, TMEM235, TMEM236, TMEM254, TMEM26, TMEM273, TMEM35A, TMEM37, TMEM38A, TMEM40, TMEM59L, TMEM74, TMIGD3, TMTC1, TNC, TNFAIP3, TNFAIP6, TNFRSF12A, TNFRSF19, TNFRSF4, TNFRSF9, TNFSF15, TNFSF18, TNFSF9, TNIP3, TNNT1, TNXB, TOB1, TOP2A, TP53I3, TPK1, TPO, TPPP, TPPP3, TPX2, TRABD2A, TRAIP, TREML1, TRIB2, TRIL, TRIM36, TRIM54, TRIM59, TRIM6-TRIM34, TRIM73, TRIML2, TRIP13, TROAP, TRPC3, TRPM3, TRPV1, TSBP1, TSHZ2, TSLP, TSSK3, TTC29, TTC39A, TTC6, TTC9, TTK, TTLL6, TUBA1B, TUBA1C, TUBAL3, TUBB2B, TUBB4B, TUBB8, TUSC2, TWIST1, TXNIP, TXNRD2, TYMP, UBALD2, UBE2C, UBE2QL1, UBE2S, UHRF1, ULBP1, UNC13A, UNC5A, UNC5B, UQCRHL, USP13, UST, UTP20, VASH1, VASN, VCAM1, VCAN, VDR, VEGFA, VMA22, VSIG1, VSIG10, VWCE, VWDE, WBP2NL, WDR62, WDR86, WNK4, WNT11, WNT4, WNT9B, XIRP2, XKR5, XRCC2, XRCC4, YPEL1, YPEL4, ZBTB9, ZDHHC4, ZFP36L2, ZGRF1, ZNF334, ZNF367, ZNF385A, ZNF397, ZNF540, ZNF575, ZNF738, ZNF853, ZNF883, ZSCAN31, ZSCAN4, ZSWIM3, ZWINT, ZXDB, ZYG11A
Column: pone.0273542.s004.xlsx-Excel_1-Gene_name

Genes (25): ACSM3, ADAMTS1, ANGPT2, BIRC5, CBFA2T3, CCND2, CCND3, CD34, COL1A1, COL4A4, DKK1, FGFR2, FOXA1, FZD7, MMP9, RUNX1T1, S100A4, SFRP5, SNAI2, SOX6, TCF15, TWIST1, VWDE, WNT4, WNT9B
Column: pone.0273542.s004.xlsx-Excel_2-Gene_id; pone.0273542.s004.xlsx-Excel_2-Gene_name

Genes (13): ADAMTS1, ANGPT2, CCND3, DKK1, FGFR2, FOXA1, GAPDH, HNF4A, LEF1, MCAM, PECAM1, SOX6, VWDE
Column: pone.0273542.s001.docx-0-Unnamed_0
Caption: The primers used in qRT-PCR.The primers used in qRT-PCR are listed in S1 Table.(DOCX)  Click here for additional data file

Paper: PMC9401105
